Gene lists read by software from the paper's tables and supplementary files (Rummagene). Names were converted to human gene symbols, whatever the organism studied; row order is not kept.

Genes (8): EIF2AK3, TJP1, ATF4, DDIT3, ATF6, RPL13A, ERN1, CLDN5
Column: v1.xml-Table_1-Primer

Paper: PMC5166978
